Paper: PMC12702018
Source: Rummagene, which extracts columns of genes from supplementary tables. Genes are given as human symbols even where the study used another organism, and not in the table's order.

Column: mmc1.pdf-8-Target
Genes (5): PTBP1, RBM28, SRSF1, SRSF3, SRSF7

Column: mmc2.xlsx-Sheet1-TARDBP
Genes (143): A1CF, ACO1, ANKHD1, ANKRD17, CELF3, CELF4, CELF5, CELF6, CIRBP, CNOT4, CPEB2, CPEB3, CPEB4, DAZAP1, EIF2S1, EIF4B, ELAVL1, ELAVL2, ELAVL3, ELAVL4, ENOX1, ENOX2, ESRP1, ESRP2, FMR1, FUBP1, FUS, FXR1, FXR2, G3BP1, G3BP2, HNRNPA1, HNRNPA1L2, HNRNPA2B1, HNRNPA3, HNRNPAB, HNRNPC, HNRNPCL1, HNRNPD, HNRNPDL, HNRNPF, HNRNPH1, HNRNPH2, HNRNPK, HNRNPLL, HNRNPR, IGF2BP1, IGF2BP3, KHDRBS1, KHDRBS2, KHDRBS3, KHSRP, LIN28A, LIN28B, MATR3, MBNL1, MBNL2, MBNL3, MEX3B, MEX3C, MSI1, MSI2, NONO, NOVA1, NOVA2, NUCLEOLIN, PABPC1, PABPC3, PABPC4, PABPC5, PABPN1L, PCBP1, PCBP2, PCBP3, PCBP4, PPRC1, PSPC1, PTBP1, PTBP2, PTBP3, PUM1, PUM2, QKI, RALY, RBFOX1, RBFOX2, RBFOX3, RBM24, RBM28, RBM3, RBM38, RBM41, RBM42, RBM45, RBM46, RBM47, RBM4B, RBM5, RBM6, RBM8A, RBMS1, RBMS2, RBMS3, RBMXL2, RBMY1A1, RBMY1B, RBMY1D, RBMY1E, RBMY1F, RBMY1J, SAMD4A, SAMD4B, SART3, SF3B4, SFPQ, SNRNP70, SNRPA, SNRPB2, SRSF1, SRSF10, SRSF12, SRSF2, SRSF3, SRSF4, SRSF5, SRSF6, SRSF7, SRSF9, TAF15, TIA1, TIAL1, TRA2B, U2AF2, YBX1, YBX2, YTHDC1, ZC3H10, ZCRB1, ZFP36, ZFP36L1, ZFP36L2, ZNF638, ZRANB2

Column: mmc3.xlsx-Sheet_2-Long_Short_Sig-Gene
Genes (91): ACAT2, AK2, AKR1B1, ALDH1B1, ALDH2, ANAPC1, ANXA3, APEH, ATP6V1A, BPNT1, CDC20, CDK4, CHMP4B, CLASP2, COMMD6, COMMD8, COX5A, CYC1, CYFIP1, DDX39B, DIDO1, DPYSL2, DPYSL3, DPYSL4, DTYMK, EHD1, EIF1B, EPS15, ESD, EXOC7, EXOSC5, EZR, FDXR, GOLGA2, HDAC7, HERC4, HMGB1, HSPA5, IRF2BP2, KIF2A, KIF3A, KPNA3, LBR, LSM14B, MACROH2A1, MDC1, MGA, MPST, MRPL15, MRPL53, OGFOD1, OPTN, OXCT1, PAXX, PDIA6, PLS1, POTEF, PPFIBP1, PPHLN1, PSMA3, QRICH1, RAB8A, RAMAC, RBM42, RELA, RMDN3, RPL35, RPL4, RPL7A, RPS17, RSRC2, SCFD1, SDSL, SHARPIN, SLC22A24, SLC2A1, SNAP29, SNRPA1, SNRPB2, SUGT1, SUMO2, SYNE1, TAGLN, TCAF1, TLE3, TLK2, UQCRC2, VAPB, VPS36, ZFP91, ZNF384

Column: mmc3.xlsx-Sheet_5-Tukeys_HSD-Gene
Genes (368): AARS1, ABI1, ABLIM1, ACACA, ACAT2, ADSS2, AFDN, AHCYL1, AHNAK, AHNAK2, AIMP1, AMPD2, ANLN, ANP32E, ANXA3, API5, APTX, ARFGAP2, ASF1A, ATP1A1, ATP2A2, ATP6V1A, ATP6V1B2, ATP6V1E1, ATXN2L, BICD2, BTAF1, CALD1, CAMK2G, CAP1, CAPRIN1, CBX1, CBX3, CBX5, CCAR1, CCAR2, CCDC124, CCDC22, CCDC6, CCNA2, CCND2, CCNH, CCNT1, CDC20, CDK9, CDV3, CHAMP1, CHTF18, CIP2A, CKAP5, CLASP2, CLIP1, CLSPN, CLUH, CMTR1, CNN2, CNN3, CNOT1, CNOT12, CNP, COMMD10, COMMD2, COMMD8, CORO1B, CORO7, CRABP2, CRIP2, CRMP1, CSDE1, CSK, CTBP1, CTBP2, CTNNA1, CTNNB1, CTNND1, CTTNBP2NL, CWC27, DBNL, DCTN1, DCTN2, DDB2, DDX17, DDX19A, DDX46, DHX16, DIAPH1, DLGAP5, DNM1, DNTTIP2, DOCK7, DPYSL2, DPYSL3, DYNC1LI1, DYNC1LI2, EEF1D, EHD1, EHMT2, EIF2A, EIF2B3, EIF2S3, EIF4B, EIF4G1, EIF4H, EIF5, EMD, EML4, EPB41L2, EPS15, EPS8L2, ERC1, ESD, ESYT1, EXOC7, EZHIP, EZR, FAM50A, FARSA, FARSB, FBXL18, FEN1, FHOD1, FLII, FLNA, FLNB, FOXK1, FXR1, G3BP1, GATAD2B, GCN1, GMPS, GOLGA2, GOLGB1, GOPC, GPHN, GRIPAP1, GTF3C1, GTF3C3, HAT1, HCFC1, HDGFL2, HDLBP, HEATR6, HEXIM1, HIP1R, HMGB1, HNRNPL, HNRNPM, HOOK3, HP1BP3, HSPA14, HUWE1, IFI16, IGF2BP2, IK, ILK, IMPDH2, INF2, INTS3, IQGAP1, IRF2BP2, JPT2, KDM1A, KHDRBS1, KIF11, KIF20A, KIF22, KIF23, KIF4A, KIF5B, KIFC1, KLC2, KPNA3, KTN1, LARP4, LIG3, LIMA1, LMNA, LRRC47, LRRC59, LRRFIP2, LRWD1, LUZP1, LZTFL1, MACF1, MAP1A, MAP1B, MAP4, MAPK1IP1L, MCM2, MCM4, MCM7, MCRIP1, MDC1, METTL3, MGA, MLH1, MORC2, MPST, MRPL12, MSH6, MTA2, MTHFD1, MYH10, MYH9, MYLK, MYO1C, NAP1L1, NAP1L4, NASP, NAT10, NCAPH, NEK9, NES, NF2, NFKB2, NPM1, NUMA1, NUP88, NUSAP1, NXF1, OPTN, PABPC1, PABPC4, PALLD, PALM2AKAP2, PAPSS2, PARP1, PARP14, PCGF6, PDCD6IP, PDLIM4, PDLIM5, PDLIM7, PDS5A, PHLDB1, PIGK, PLCB3, PLCG1, PLEC, PMS2, POGZ, POP1, PPFIBP1, PPHLN1, PPM1G, PPP1CA, PPP1CB, PPP1CC, PPP1R12A, PPP1R18, PPP1R7, PPP1R8, PPP1R9B, PPP2R5E, PRKAR1A, PRKCA, PRR36, PRRC2C, PSPC1, PTPN23, PUS7, PXN, QRICH1, RAB5C, RAB8A, RAD50, RAMAC, RANBP2, RANGAP1, RB1, RBBP7, RBM22, RBM42, RELA, RIF1, RING1, RNASEH2B, RNF2, RNF216, RNF31, RNF40, ROCK1, ROCK2, RPA1, RPL8, RPRD1B, RPUSD2, RRBP1, RSF1, SAE1, SCFD1, SCRIB, SEC22B, SEPTIN9, SF1, SFPQ, SH3GL1, SHARPIN, SLC22A24, SLC4A1AP, SMARCA5, SMC1A, SMC4, SNAP29, SND1, SPAG5, SPAG9, SPTBN1, SRRT, SSB, STAU1, STAU2, STMN1, STRN, SUPT16H, SUPT5H, SUPT6H, SYNE1, SYNPO, TACC3, TAGLN, TARDBP, TCERG1, THUMPD3, TJP1, TJP2, TKT, TLE3, TLK2, TLN1, TMOD3, TOP2A, TP53BP1, TPX2, TRIM28, TRIM3, TRIM33, TRMT1, TRMT6, TTI1, TUBB4B, UBA1, UBAP2L, UBE2O, UBR7, UCHL3, UPF1, USP28, USP3, UTRN, VAC14, VAPB, VARS1, VASP, VPS16, VPS36, WASF2, WDR1, WDR55, WDR70, XRCC1, XRCC6, YAP1, YWHAG, ZNF185, ZNF316, ZNF384, ZYX
